Source: Rummagene, which extracts columns of genes from supplementary tables. Genes are given as human symbols even where the study used another organism, and not in the table's order.

Genes (95): AHRR ARL4C ARMH1 ATP2B1 ATP5MC2 BAG3 BMP4 BRD1 CACNB4 CAPZB CARD11 CASP8 CC2D2A CHLSN CLDN14 CLUL1 CNTNAP2 CRIP2 CRTC2 CYB5R3 CYP1A1 CYRIA CYTH4 DIP2C DLGAP5 DNAH1 DNAJC11 ELK3 ELN ESR1 FAM184B FEZ1 FRMD4A FSTL1 GALNT2 GCNT2 GFI1 GLIS1 GLUD1 GNG12 GPM6A GPSM2 HLCS HRC HTR1D IGF2BP1 ITGB7 IZUMO1 KCNS3 KIF3C LBR LDB3 LOXL1 LPO MAD1L1 MESP2 METAP2 MIDEAS MKRN3 MPI MTFR1L MYO1G NFATC4 NFE2L2 P4HA2 PATZ1 PKNOX2 PLPPR2 PPFIBP2 PRDM16 PRDM8 PRR5 PRSS23 PSMA7 PUS1 RARA RNF157 RUNX1 RUNX2 RUNX3 SCHIP1 SEMA4C SIN3B SLC16A3 SLC6A12 SRRM4 STK39 TACC1 TCF7 TCF7L2 TEDC2 TMTC2 TUBB1 ZFPM2 ZIK1
Column: elife-93260-supp1.xlsx-Suppl1g-Gene

Paper: PMC11324234
